Gene lists read by software from the paper's tables and supplementary files (Rummagene). Names were converted to human gene symbols, whatever the organism studied; row order is not kept.

Genes (5): FOXP3, CD163, CD68, CD8A, CD4
Column: fnins-16-1076530.pdf-5-Unnamed_0; fnins-16-1076530.nxml--Parameter
Caption: was no significant difference in the expression of CD4, CD20, CD68, CD163, and PD-L1 (**Table 4**)  Correlation analysis between expression of enhancer of zeste homolog 2 (EZH2), H3 lysine 27 trimethylation (H3K27me3), and markers of immune cells in meningiomaCD4CD8CD163CD68CD20FOXP3Programmed cell death protein 1Programmed cell death 1 ligand 1

Paper: PMC9748184
